Paper: PMC6402854
Source: Rummagene, which extracts columns of genes from supplementary tables. Genes are given as human symbols even where the study used another organism, and not in the table's order.

Column: aat9820_Table_S1.xlsx-LTR70_expression_in_TNBC-Unnamed_7
Caption: Table S1
Genes (37): ZNF141 ZNF208 ZNF486 ZNF253 NDP RPS6KA3 ZNF729 ZNF708 ZNF99 ZNF254 CD24 ZNF680 ZNF267 ZNF92 ZNF728 ZNF727 ZNF732 ZNF91 ZNF519 ZNF90 KRABD5 WDR25 ZNF723 ZNF736 ZNF724 ZNF626 ZNF675 ZNF257 ZNF43 ZNF682 ZNF138 ZNF429 RPSA2 ZNF93 ZNF66 ZNF107 TDRP

Column: aat9820_Table_S1.xlsx-TROJAN_MS_data-The_mass_spectrometry_data_of_proteins_which_were_pull-down_by_TROJAN_and_SYSL1
Caption: Table S1
Genes (438): DNAJB11 SERPINH1 MYH9 ENO1 PCDHB4 RUVBL2 PRDX3 TPM4 KRT2 RPLP2 NUDT13 LMNB1 IPO7 RPS6 MTHFD1 RIGI BLVRA RAB21 TUBB6 SERBP1 HSPD1 PSMA7 PSMD3 FUBP3 RPSA PHB1 YWHAE SNRPD2 ARFGEF2 MRPL12 TMEM109 PSME1 DHX9 RPS26 RNH1 PCCB PSMD2 AIMP2 PRKRA PHB2 MYH14 ARF6 RPL22 HSD17B11 NCOR1 TAGLN2 KPNB1 SSR4 EIF4A1 VIM CPNE1 GANAB DSTN RAN RPL35A ACACA ANP32B KRT18 IFIT1 HK1 HNRNPM KRT7 PSMD1 RPS7 OAT SOWAHA PFN1 RTCB SLC1A5 MCM6 ANXA6 CLTC NUDT21 RAB10 CALM1 PPIA G6PD RPL21 PDIA3 RPS23 KHSRP CAPRIN1 FARSB CKAP4 XRCC6 MIF PSMC3 EEF1G HNRNPA2B1 PARP1 TECR HADH GAPDH TMEM33 RPL18 RPL7 STAU1 ATP5F1C ITGB1 SUB1 ATP5F1B CAP1 SLC25A5 PYGB TKT EFCAB5 TPM3 DDX5 DLAT LDHA DLD EIF2AK2 GSS PAFAH1B3 DPM1 RPL10 ARHGDIA CCT3 TUBB4B RPL13 COPB1 FARSA U2AF2 RTRAF PRDX6 EEF1B2 SYNCRIP TMOD3 CLIC1 PEPD ALDOA EIF4A3 RPL7A RPN2 YBX1 ZMYM4 CSRP1 LDHB RPL18A CAPN2 IARS1 RPS14 AHCY MYL9 ACOT9 ARF4 TUBB HSPA4 RPL23A KRT14 ESYT1 RPS25 STIP1 MDH2 KRT38 PTBP1 SLC25A11 PGK1 CFL1 HNRNPK SFPQ KPNA2 ALDH18A1 KHDRBS1 ATP1B1 CCT8 S100A7 APEX1 HSP90B1 EEF1D P4HB RPLP1 GSN AHSA1 NPM1 PDIA6 NPM3 EIF3D C1QBP MATR3 SRSF3 ACTBL2 MYDGF NPEPPS RPL15 PC MCCC1 PSMB3 HYOU1 ALDOC HSPA5 ANXA5 HNRNPU ABCF1 PPP1R17 ACAT1 OPHN1 PARK7 TPM1 KRT6B ELAVL1 IPO5 GLO1 RPS20 MCCC2 RPL27 IMPDH2 HNRNPR RPS8 CTSD ARPC5L ILF2 TPT1 KRT19 PDCD6IP RPL23 CDK1 TIMM50 SMC2 RPA1 RPS2 ZNF117 NUCLEOLIN SURF4 OSBPL8 TXN YWHAZ ATP5PO GPI RRBP1 UBA1 DCTN1 KRT1 ACTR1A LMNA DDOST ATP1A1 PAICS LUC7L2 KRT5 DARS1 CAPN1 TMEM177 RPL12 ANXA1 TPR ERO1A EIF3F XPO1 RPL10A TMED10 ACTN4 YWHAQ IQGAP1 NUP88 CCT4 AK1 ARL2 DHX15 CPSF7 RPS16 CCT2 SLC25A13 XRCC5 RPS3 DCLK2 CPSF6 RPS5 PSPC1 HNRNPL CAPNS1 UBAP2L HSPA9 HNRNPA3 MYO18A ZMYND8 RPL27A PPM1F RPS13 MT-CO2 PCBP1 RPS10 RPL13A TMSB4X LARS1 COPA NME1 PSMD5 HSP90AA1 RPL4 NAP1L1 GSTO1 CAPG SLC25A3 EHD1 SPTAN1 KRT10 EEF1E1 LAMP2 TUFM PLEC SEC22B RUVBL1 MYO1C FUS TCP1 RAB14 TGM2 ATP5PB HNRNPAB TPI1 H4C1 KRT9 RPL3 RO60 SRP14 ESYT2 VDAC2 HSPA1A CSE1L TRIM4 PNP CANX AHNAK CCT7 RBM14 SND1 PCCA DBF4B RPS9 EEF2 FAU HLA-C COPB2 NONO DCD MCM5 WAPL DMD HNRNPD FAM184B LRRC59 PCNA NACA NME2 MCM3 TRIM25 NIBAN2 RPN1 SUMF2 G3BP1 RPS3A CCT5 MSN HLA-A CACYBP SLC25A6 CAND1 PDIA4 WDFY3 MYL6 YWHAG MYH10 NAMPT CAVIN1 HNRNPA0 DDX41 RPL19 RPL24 C16orf78 ARL1 HDLBP CAV1 VCP BSG SLC2A1 RPL17 TEKTIP1 RPL28 SLC3A2 PSMC6 IMMT FLII PKM RPS15A TPM2 ARPC3 VCL PPIB TARS1 TMEM263 RPS4X CCT6A ITGA3 HSDL2 RIPOR1 SHMT2 RACK1 CAPZB ARCN1 HSP90AB1 SOD2 RPS19 VDAC1 BAG2 EIF3L PRDX1 COPG1 SSBP1 ILF3 CD44 TUBB4A DDX1 HSPB1 ACTN1 GSTP1 WDR1 RPL9 RARS1 RPL14 RPL8 AP3B1 HSPA8 ATP5F1A MYL6B NARS1 RPS11 CALR RPS18 DDX17 IGF2BP2 ACSM1 TUBA4A SEC23A RPL11 PFKP PA2G4 KRT8

Column: aat9820_Table_S1.xlsx-SYSL1_MS_data-The_mass_spectrometry_data_of_proteins_which_were_pull-down_by_TROJAN_and_SYSL1
Caption: Table S1
Genes (384): RPL23 MATR3 HSPA5 ZNRF4 GSN MYO18A SLC25A4 S100A7 RPS10 LDHB SUB1 MTHFD1 SSR4 RPL9 PCBP1 FCAMR FUBP3 U2AF2 KCNH8 TMPO RPL27 TPR SOWAHA ATP5F1A CCT6A HSPA9 HNRNPM MYH9 VIM GAPDH RPLP1 CKAP4 LMNA CDK8 PCNA DDX6 RPL27A DDX5 COPG1 ITGB1 PFKP KRT19 PCBP2 TMEM219 PYGB HNRNPF RPS18 PSMD3 RPS5 HNRNPDL ABCF1 PC G3BP1 SLC2A1 ATP5F1B HDLBP SF3B2 RBM25 RPL12 KRT2 RPL7 SLC25A6 SNRNP200 DHX15 FAU YWHAE VDAC1 TAGLN2 RPS15A TMEM263 ERH HNRNPH3 KRT9 HMGB3 EEF2 UBAP2L RPL28 TINAG HSD17B12 DLD RPS3 ANXA1 COPB2 IMPDH2 EEF1D AHNAK YWHAZ PHB1 NUDT21 SLC25A5 EIF4A3 RPL36 IGF2BP2 PLEC ARCN1 UPF1 RIGI PRPF6 RPL22 SLC25A11 KIF23 RPS13 COPE CTSD SFPQ TUBB4B GAB2 TMEM109 G3BP2 RPL11 RPL24 CFL1 SFXN3 RPL21 ECI2 EIF2S2 DCAF6 ILF3 DDX21 RPLP2 TPM2 BASP1 SOD1 RACK1 FARSA PRDX6 CPSF7 HNRNPA2B1 ALDOA CCT5 HSPA1L FKBP3 COPA EIF3A KARS1 SRPK1 RPL23A WRAP73 ECH1 HSP90AB1 DARS1 RPL4 RPL14 RPL31 RBM14 ACOT9 LMNB2 RPL17 PDCD6IP RPL35A KRT18 TRMT6 CCT4 XRN2 NUCLEOLIN DCTN5 DNAJB11 LAMP2 PCCA RPS3A SERBP1 EIF3F ARF6 ANXA5 PABPC1 RAN ETF1 ATP5F1C GAR1 SF3A3 XRCC5 ATP2A2 MCM3 ZDHHC7 MSN RPS24 MAGT1 BAG2 DDX17 SRSF3 DBF4B RPL7A SMC3 ZMYM4 RPSA ASPH TPM3 SLC25A3 STAU1 TUBB3 LUC7L RPS4X RALY SURF4 G6PD HSPB1 SYNCRIP KHDRBS1 RPS9 PSMD2 DYNC1H1 TUBB KRT1 NONO MYBBP1A HPRT1 LRRC59 HNRNPU SMC1A HMCN1 MIF CDK1 RTCB VDAC3 HNRNPH2 SRSF2 EFCAB5 PPIB TGM2 TRIM4 RPS7 KRT7 RTRAF SMC2 PLOD1 RRBP1 CCT3 HNRNPC ALDOC CAV1 DHX9 HNRNPL HNRNPK SRP14 HNRNPA0 HSPA8 TTC19 PCCB SNRPA1 ENO1 DPM1 HNRNPR RNH1 HSP90AA1 MAP4 ANP32B LARS1 NACA EIF4A1 PRKDC EIF2AK2 ATP5PB PYCR2 PA2G4 RPL5 STK10 MYL9 RPS23 IARS1 RPL18A RPL13A NPM1 HLA-C MTDH PPIA BLM RDX SERPINH1 CCDC124 DDOST YBX1 TMOD3 EZR RPS20 RPS6 RPS25 PFN1 H4C1 ARL1 AIMP1 MCCC1 PKM P4HB RPS16 KRT5 MYH10 TCP1 HNRNPH1 RPS14 SMG1 HNRNPD VDAC2 SLC1A5 RBM39 AHSA1 TXN DCD AP3D1 COPB1 RPS2 NARS1 LUC7L2 PRKRA ARF4 RARS1 SND1 TIMM50 TRMT61A STYK1 RUVBL1 CAPRIN1 LDHA MYO1C KRT10 HSDL2 CALM1 PTBP1 RPL3 PRDX1 CLTC KRT8 EEF1G RPS8 HNRNPA3 PHB2 CDC5L CPSF6 ESYT2 NAMPT EEF1E1 RPL8 TPM4 ELAVL1 KHSRP TUBB4A EIF2S1 MYL6 FEN1 TFAM ZFR CANX ILF2 GRWD1 DCTN1 TMEM33 RPL18 HUWE1 KRT38 IQGAP1 RPS19 ATP5PO RPN2 C1QBP GSTP1 ACACA RPN1 PARP1 RPL10 HNRNPAB RPL13 CORO1C KRT16 YWHAQ XRCC6 MDH2 TRIM25 RUVBL2 HARS1 THRAP3 RPL10A TECR EEF1B2 LGALS1 EHD1 CAVIN1 TMSB4X HSPD1 DMD PSPC1 ALYREF MCCC2 RPL19 EIF3L ILK
